Source: Rummagene, which extracts columns of genes from supplementary tables. Genes are given as human symbols even where the study used another organism, and not in the table's order.

Genes (5): ANXA5 ANXA2 YWHAZ RAP1A GAPDH
Column: pone.0044701.s001.doc-0-Primer
Caption: Shiga, Japan according to the manufacturer’s specifications. Primers for real-time PCR are shown in **Table S1**  Primers for real-time PCR. (DOC)  Click here for additional data file

Paper: PMC3436753
